Paper: PMC3398878
Gene lists read by software from the paper's tables and supplementary files (Rummagene). Names were converted to human gene symbols, whatever the organism studied; row order is not kept.

Column: pone.0041041.s001.docx-0-Gene_symbol
Caption: of PBS versus ETEC-infected small intestinal segments at 4 h (for full list see **Table S1**)  Microarray data expressed as a log2 fold change of PBS and mutant ETEC-infected verus wild type-infected (WT) small intestinal segments. (DOCX)  Click here for additional data file
Genes (94): SLC30A10, FBXO25, YPEL2, FYB2, SLC25A27, TMEM245, AQP8, MMP3, TRIM16, PTPRR, PLAU, APOC3, TINAGL1, SLC26A3, MYO5B, RNF144A, DCHS2, IL1B, SEPTIN7, PTPRD, PLA2G12B, CA7, TMPRSS15, GAL3ST1, SLC2A14, G0S2, TSPAN7, PCDH9, SCTR, RELCH, PRR15, ERBB2, PDCD4, ACBD5, VTI1A, PHLPP2, KIAA0586, LPL, HTR2C, GPT2, CYP1A1, CD163L1, ONECUT2, ACAD11, SLC16A10, APOA4, GPR183, PDK4, PRLR, IL17A, GRB7, TLR4, UPP1, USP2, OSBPL1A, SEC14L2, SERPINE1, NT5C3A, OVOL2, MTHFD2L, ADCY10, TMEM139, CYP2C18, UBE2U, ERRFI1, EXPH5, IL34, AKAP6, MXI1, PPP2R2C, EYA2, FLRT3, AFF3, TENT4B, SERPINB2, KCNJ13, SFN, ATG10, HK2, NCOA1, ATRN, EFNA1, PCK1, ITGB8, COBL, PPARGC1A, BLTP3B, RPIA, SLC2A5, IL33, RPS6KA5, ZC3H11A, IL1A, ATP10D

Column: pone.0041041.s001.docx-1-MNAT1
Genes (182): EYA3, TEX2, CCDC175, ASNS, KITLG, ALS2CL, NCOA1, PTPRD, CSMD3, SLC23A2, ANKRD37, PCDH15, FFAR4, ETS2, UGT2B11, TIFA, CDA, GPD2, KLHL7, RNF123, ABCC2, CTDSPL, DEAF1, PLAT, TBC1D9, CARS1, NLRP12, CDC14B, PHLDA1, DUOX2, GOT1, BLTP3B, RASGEF1C, TNFRSF21, NABP1, PGM2, CEBPG, ZC3H12A, GALE, STK40, IL11RA, DDX60, PLA2G12B, RGS2, TLL2, HRH1, CHIC2, LIPG, GCNT3, PTPRG, PLPP1, IL18, F3, ZNF395, IL1RN, MYO1B, RAB3GAP2, HMCN1, ALDH18A1, ENTPD7, ZNF514, GFPT1, PPFIBP2, AVPI1, MMP3, TRIB1, MANF, OCLN, HSDL1, DESI2, EHF, DDHD2, MAPK13, ZNF677, PTGES3, HYOU1, SLC15A1, TRAPPC9, PHLDA2, BZW2, DUSP10, SPDEF, PLIN2, FMNL2, RAB24, ABCG8, PDGFA, ARHGAP18, NOP9, ANKRD55, SSX2IP, YWHAZ, ITGA2, TARS1, CXCL8, PRKCA, HIGD1A, CELSR1, NCOA7, PMM1, ANXA4, EFNB2, DNAJB11, FAM135A, SOCS1, SEMA3G, NDUFS1, PNPLA2, ADM, GNPNAT1, SDS, ERRFI1, HAMP, CREB1, ORMDL1, CCDC7, KLHL24, SEC23B, ABAT, DHRS3, HSPA13, SCGB2A1, UBA5, SLC7A11, SLC6A4, SRD5A2, AKAP9, GCLC, MMP1, ATL2, PLXDC1, AMPD3, ATG2B, C1orf115, CDR2, AREG, TSKU, SLC7A1, SLCO1B1, NFIB, ATXN1, MYLIP, ANKRD9, CD69, SERPINB1, BLTP1, DYNC2LI1, ABCG2, DNAJC6, DDX3X, IL15, MTMR4, GPX2, ADO, TC2N, TAX1BP3, TSC22D3, ENC1, CYP2C18, KCNK1, ELOVL1, CDKN1A, SIRAL1, HS3ST1, PGRMC2, PTER, BDH1, LEAP2, LSMEM1, LDLR, NR3C2, STC1, ARL4A, PI4K2A, RETREG1, CPT1A, EPB41L4A, MRC2, FOS, ZBTB20, TSC22D2, C1GALT1
